Source: Rummagene, which extracts columns of genes from supplementary tables. Genes are given as human symbols even where the study used another organism, and not in the table's order.

Genes (9): CYP3A4, CYP2C19, TPMT, ABCG2, UGT1A4, CYP2C9, CYP2D6, CYP19A1, DPYD
Column: v1.xml-Table_1-Gene_pathway

Paper: PMC13524412
